Source: Rummagene, which extracts columns of genes from supplementary tables. Genes are given as human symbols even where the study used another organism, and not in the table's order.

Genes (8): CILP2, USP37, CYP24A1, LHX9, SALL4, SLC24A2, RGS8, GAPDH
Column: 41598_2025_Article_91776.nxml-Table_1-Name

Paper: PMC11880302
